Paper: PMC13509161
Source: Rummagene, which extracts columns of genes from supplementary tables. Genes are given as human symbols even where the study used another organism, and not in the table's order.

Column: v1.xml-Table_2-Symbol
Genes (6): ALDH3A2, CFTR, GALC, HSD17B4, PLPP1, PNPLA2
